Gene lists read by software from the paper's tables and supplementary files (Rummagene). Names were converted to human gene symbols, whatever the organism studied; row order is not kept.

Genes (9): IRF6 BMP7 MSX1 DAB1 PAX9 GAPDH EGFR GLI2 FYN
Column: CMJ-131-2055.nxml--Gene_name
Caption: presented as the mean ± SD. The primers used for RT-qPCR are listed in **Table 1**  Primers for real-time quantitative PCR in 16 NSCL samples and 15 healthy samplesDAB1FYNREELINGAPDHMSX1BMP7EGFRPAX9GLI2IRF6

Paper: PMC6111694
